Paper: PMC7085345
Source: Rummagene, which extracts columns of genes from supplementary tables. Genes are given as human symbols even where the study used another organism, and not in the table's order.

Column: v1.xml-Table_4-P450_species
Genes (8): CYP1A2, CYP2B6, CYP2C19, CYP2C8, CYP2C9, CYP2D6, CYP2E1, CYP3A4
